Paper: PMC12642496
Gene lists read by software from the paper's tables and supplementary files (Rummagene). Names were converted to human gene symbols, whatever the organism studied; row order is not kept.

Column: media-4.xlsx-Non-linear_polysome-geneName
Genes (2380): AP2M1, SF3B1, LAMTOR4, TAGAP, WSB2, NSUN4, HAGH, PPIB, TOMM7, CHST11, MRPL15, TMEM229B, TIMM17B, ZNF391, BLOC1S3, VCPIP1, APBA2, TRMT44, MT-ND4, CRKL, PBXIP1, SLIRP, MPRIP, EFHD2, UQCC3, TUBG1, CMBL, RPL39, FBXO32, CRAT, SEC11A, FIS1, PSMF1, CHMP2A, CCT5, RAC1, PCK2, DRAP1, RPS24, RBBP6, PPA2, DDX6, ATP6V1G1, NDUFS8, SPOP, HLA-DMB, KHK, APOE, NOP2, PIN1, DIXDC1, CHCHD1, ELK3, YARS2, GOLGA6L9, PTMA, SRRM1, TTF1, CDC123, SLC39A9, SCYL1, RPL12, FARSB, SPMIP5, MRPL41, PCCB, PTRHD1, PKN2, NDUFAF2, SNRPB2, RNF187, RAB27B, CHLSN, ZNF77, RPAIN, HNRNPH3, NDUFA6, ELOVL3, ANKRD13D, NPIPB3, HMGXB4, MYO1B, NAP1L3, ADAM10, FSCN3, CGGBP1, SAE1, TOR1AIP2, PSMD10, SH3GL1, ALG2, GRIK2, EXOSC1, CSK, NFKBIB, AHSP, MTRF1, RPS3, NT5E, ILF2, PSMA4, CENPW, ASB13, SAMSN1, PDLIM1, CD163, ZNF354B, SPAG17, BEX1, RAN, DPCD, UQCC4, SLC4A1, EXOC8, PDK2, CPAP, PNPLA6, UBE2M, CILP2, CHCHD3, HP1BP3, MRGPRE, E2F2, NHP2, PIR, FAM178B, HSPD1, PSMA5, RPUSD4, UXT, NDUFC1, TIPRL, PDP2, EGR1, WDR27, VDAC1, MORC2, ORMDL3, OSBP, PTBP2, METAP2, LRRC7, TPD52L2, MS4A2, PARK7, BCCIP, MYL6, SULT1A1, POLR1D, STK17B, SDHD, PRMT1, TXNL4A, SPESP1, TMA7, DES, SURF1, SUMO3, HIBADH, LRP5, GCAT, ID4, GIMAP8, ZNF697, ECSIT, SLC35B2, ICAM4, LYSMD1, LBHD1, SPAG7, FJX1, MAGOH, XKR8, SSR2, GSTO1, TUFM, PRELID1, NDUFS3, CYP1B1, RGS3, SMAD7, LACTB, NAA38, OTUD6B, ZFR, HRCT1, POP5, PPID, MTCH2, GOT2, PDK3, COLEC12, APH1A, CCT3, FHL3, LONP2, TPRN, ERG, PSMD8, PCNP, BBX, SREBF2, TRAPPC3, TPGS1, TRPM6, MND1, PRKAA1, MED10, MRPS26, RAB5C, WIZ, MVK, COX5B, KLF9, TALDO1, PRODH, S100A6, SNRPD1, AIF1, EPM2AIP1, CTSZ, MFAP3L, RAB11B, LAGE3, THOC7, BLMH, UBE2L6, B4GALT3, NOSIP, DCAF12, CAPN7, KDM1A, THAP11, PRMT6, DTD1, NDUFAF4, RPLP2, RPL28, FNDC3A, CLN6, CALM3, DDX10, RPS11, GIMAP7, TOMM40L, RRP9, FLOT2, EIF2B1, CDKN3, DEPDC7, ITM2B, RBM47, TRAPPC2L, MRPS28, VILL, DYNC1H1, MED19, RPL21, VAPA, ANO9, CCNC, HSD17B8, NPIPB5, ZBTB10, LITAF, ADAMTS14, ALG13, NDUFB4, TMEM41B, ATIC, BROX, TMEM50A, RBX1, MPLKIP, MRPL4, PCBP2, SLC14A1, ICAM5, LRP10, SCD, ATPAF1, OSBPL5, PKD2, GP5, RUVBL1, KCTD1, CSRNP1, RAB32, RPS23, NDUFB9, IL7R, LSM2, CUTA, OR2T33, NDUFS4, TMEM256, CTSL, MYL9, HBA2, HYCC1, ZNF785, RPLP1, FSTL1, TLN2, PCBP1, NCAPG2, SAMM50, ZFP36L1, IDH2, CUL9, RPS6, TMED1, GTF2H5, ITGA5, DCTN3, LYRM4, MORN2, EIF4H, ENPP4, KCNN3, RIOK2, TTC3, HNRNPC, PTOV1, DCTPP1, ANXA5, RSRP1, RTCA, PLEKHJ1, ANK3, RPS5, ANP32B, NDUFB3, IRF2BP1, GABARAPL2, CCDC88A, NUDCD2, MXD3, MIF, SLC16A13, RAB9A, ZNF668, ISCA2, CD320, KLF6, UAP1L1, CDCA5, SPAG16, ERGIC3, GSTP1, CCDC43, MALSU1, KBTBD4, SDE2, EIF3J, PML, TCN1, PTGS2, MYNN, BZW2, ATP2B4, RPS4Y1, P2RY1, RPL39L, ANKRD26, FAM229A, PARP6, BMF, ARHGDIB, TULP3, FABP5, MRPL18, GLRX, CST3, SRM, HACL2, UCN3, ARL8B, HES1, ERH, PIGG, HSD17B6, NABP2, FMO5, SEC11C, SRSF3, FAM53A, LRRC8B, ZMAT2, RFX8, HMOX2, DNAJC2, METTL5, UQCRQ, C19orf53, BLVRA, MARCKSL1, TMEM69, PFKM, CHMP4B, ZNF766, TMEM120A, CSRP1, ULK2, DHX58, ZNF557, FBXL6, BRI3BP, NELFE, GAMT, TBCD, HTATIP2, C3orf70, SLC30A1, PSMC5, MAP2K2, CYCS, PAFAH1B3, UBB, PSMC3, RPS8, NELFCD, MOCS2, TMA16, TWF2, RUSC2, FAHD2B, HDAC11, PDZD11, ZNF574, EEF1D, TOMM34, ING3, IRAK1, HSD17B10, PDGFC, TXNDC12, RPL22, PRPF38B, MIER3, IQGAP1, NFAM1, ZFP92, ABCA13, PINK1, RPL23A, COPS3, SYF2, ROMO1, C1QTNF2, GDE1, NUDT1, CDC34, PPP6C, ZC3H13, EIF1AX, TMEM242, FAM114A2, MPP2, SLC39A3, PPP4C, PSMA6, CD99, NIPSNAP3A, UBE2J2, MCTS1, PIGW, ISCU, TMEM203, BST2, MASTL, COX6B1, LYAR, ZPR1, TRABD, APBB3, SLC38A1, MOCOS, SLC25A20, COX14, SMIM20, PDCD2L, RAB38, EFHC2, RAB44, TXNRD3, HAUS4, FCHSD2, DDX1, CHCHD6, FKBP8, NKD1, PTPRS, TMEM170A, POLE4, SLC35F2, OPN3, SLC37A3, RPL30, STMN1, THG1L, DNAJA2, PTK2, GLO1, TCTN1, NOP10, EID1, MRPL37, CD274, UFC1, RNPEP, CWC27, PLGRKT, GATA2, ARHGEF17, PDHA1, PDCD6, LGALS3, ST8SIA6, FAM135B, TIMM23, CD81, TESC, CRYBA4, THOC5, KIF4A, UQCRB, NDUFA3, RAB2A, SLC30A6, ARL5B, RBM8A, DNAJB14, SOX4, PLOD1, GPA33, ADK, UBL5, DERA, TMEM204, HDAC4, PSMB6, PGLS, GCC2, CCDC18, HEBP2, ENY2, SLC5A5, KLF1, ASB9, CIB1, LGALS3BP, GTF3C6, KPNA6, CBX3, DCUN1D5, MSS51, ST13, GOLGA7, TIMM17A, SPEF1, ABHD14B, CBX5, DOLPP1, ACD, BCKDK, S100A16, CFAP263, TMEM258, MRPS12, OXA1L, LYL1, ABTB3, ANKRD9, GTF2F1, MRPL49, PHPT1, PITHD1, C1QBP, TMEM9, METTL2B, CDK8, SNRPF, SUPT4H1, ZNF619, LRRC42, ITGB3BP, LACC1, ALDOA, PKLR, JOSD2, GLRX2, TEP1, NAA20, SUMO2, ILF3, TSN, PLCH1, ABRACL, PSMD14, KGD4, ALAS1, DKC1, MRPL33, GSDMB, PHB2, CENPM, ABCB7, HDAC8, TESK2, PAF1, DGUOK, NASP, ARMCX4, UTP18, HDAC7, CCDC34, GABARAP, COLGALT2, NCOR2, MRFAP1L1, ANKRD11, TP53, ONECUT2, MYL12B, RPS3A, MT1E, MLLT3, EXOSC8, RPL32, LRP8, KLHL9, C11orf58, BSCL2, ZNF224, LY6G6C, GFI1, RSBN1L, ST3GAL6, KLK1, RWDD2A, LAP3, ELOVL5, MRPL2, ZNF692, RPS27L, TAP1, MRPL39, SPECC1L, NDEL1, ZFYVE28, HSD17B11, TNKS, YKT6, WDR18, PSMC4, KLHL15, RPS29, MPST, MRPL21, IP6K2, RAB7A, BCL2L1, TSPAN3, MED28, FOSB, TACC2, HMGN5, MRPS21, PRPF19, SYCP2L, RPS17, NDUFB2, RASGRP2, MED29, ITGAV, CETN2, MGAM, SERTAD1, CCNG1, RPL9, GDI2, RPL22L1, C12orf43, RPS28, RAB1B, IFIH1, MSL2, CISD1, KPNB1, COX7A2L, COA4, SNRPA, WDR4, TRAF3IP2, PTCRA, MYC, MPC2, CCDC14, TRAF2, MAP3K12, COX5A, ATP1B3, SNUPN, PSMD7, PIN4, SFTPD, EIF3I, PSMB5, CENPH, YTHDF3, UTP14A, HEYL, TNFRSF8, TOMM20, HSPB1, API5, REPIN1, LXN, FAM111A, YOD1, MRPL50, PMAIP1, SF3A3, MRPS31, EXOSC3, ZXDB, ARL3, THEM6, NACA2, HPSE, CHST8, PRSS57, PSMB2, KCNMB1, FERMT2, CCDC85A, RPL18A, BEST1, DPM1, LMO2, SLC44A5, ABCA6, HBD, RBM12B, LDOC1, ZMAT3, EMG1, WARS2, ZNF518B, RELB, RPL31, RPL24, BANF1, DUSP6, ATP8B3, SDF2L1, CBX1, ZNF570, STARD3, TTC32, AP2S1, SNX17, XRN1, CDK5, PRPS2, MRPL43, RRP7A, EMC6, AVEN, SETD4, TXNL4B, KHSRP, MMRN1, JAGN1, PFDN4, ZDHHC7, PPP1R3G, UBE2N, TXNL1, P2RX1, LYRM2, RAPGEF5, FAM43B, PDCD5, RPS13, TRAPPC6A, ENDOV, GNA15, PYCR1, MNDA, ZMYM6, PSME1, TMEM70, GOLGA4, PRR16, SIGLEC7, DNM1, NANS, THOP1, RPS9, CHMP6, GTF3C5, TBC1D8B, ARID4B, NPR2, STARD4, WNK4, PCMTD2, PERP, TCTN2, SARAF, PARP15, GTPBP3, SLC40A1, MYDGF, TSG101, ANAPC11, VGLL3, RFXANK, NECAB1, LIMK1, RPS27A, NDUFB5, LLPH, ETNK1, RITA1, ATR, EDF1, CIMIP2B, THSD1, SLC16A10, METTL16, RRAD, TBC1D31, MAF, ALOX5, PEX7, MRPL47, PSME2, GDPD1, SLC25A27, LGALS8, FIBP, ETHE1, PHC1, AFG3L2, PACS1, GJA5, AGAP6, GINS2, EMC7, TPST2, SRSF9, ZNF592, PLEKHA5, ZFYVE19, HSPA5, C9orf78, ACAT2, CDC42, SPATA32, BRMS1, SCP2, FAM110A, PHTF2, SNRPD3, IFT22, NOP56, COQ7, MZT2A, POLR3B, UBE2Q1, TBC1D30, TNIP1, RPL36A, NHERF2, GHITM, SOSTDC1, COPRS, ALKBH7, FBLN2, ARHGAP22, SYS1, THAP4, EIF1AD, IRF2BP2, PEBP1, IKBIP, EIF2B3, RAB13, MPG, TMEM147, TMEM14B, ERMARD, SRI, MS4A4E, DCTN5, ZNHIT1, MARVELD1, ABCG4, DLGAP5, MRPL45, RGS16, FGFBP3, RPP25L, TLE6, PRPSAP1, RILPL2, UQCRH, MRPL34, CD69, ADSL, PPP1R3B, ZNF7, HBG1, DDX17, IK, YWHAH, NISCH, PRKCA, CD38, LRBA, TNFRSF25, CAPZA1, C16orf54, ZC3H15, LFNG, UBE2L3, CA3, DTX3L, GNAS, BAG1, HAX1, MRPL28, ITGA4, ZNF891, LMCD1, MBD6, EIF1B, POMT1, MIEF1, MRPL16, CNN2, SUB1, PRDX5, ATF5, OST4, TSPO, ZMAT5, CHMP2B, NHSL2, TMED3, ARK2N, LSM6, SCCPDH, PFN1, CPSF3, ZNF655, UBE2I, MTCH1, MED14, RPL38, KAZN, KBTBD6, SDHB, LRIT3, PPIE, MAPK8IP3, MTPN, SNRPD2, KLHL21, RPL23, AAMP, ZBTB45, NSFL1C, GSTM3, SERF2, FPR2, RHOA, CABP5, ZNF593, PSMD13, ARHGEF16, MRPS15, B2M, SATB1, SPC25, SPATC1L, CLPP, TPM1, AIF1L, PCDH9, AMBRA1, CELSR3, TAF10, COPZ1, RPS14, ERCC6L, RPL36AL, RPL5, CARM1, DAAM1, NBL1, STYX, SH3RF2, CLDN15, NEMF, EIF4EBP1, NDUFB6, TMEM14C, DAD1, SLC25A38, KPNA3, METTL18, BCL2L11, BCL2L2-PABPN1, GPN3, BSG, EBPL, C21orf91, S100A10, ETFB, COX6A1, VEZF1, NPM1, PITPNA, SERP1, SS18, MOGS, MRPL1, PLCB2, ZNF428, SRSF11, NXPE3, HSPA4, TSC22D3, MIMS2, SAA1, PPP1R3E, ZNF346, SNX12, FAM162A, CLIC1, RPL10A, ING2, POLR3H, MAD2L1BP, DCAF16, PAIP2, EID2B, MYO1A, ANAPC2, COPS5, SNX2, PTPN5, SSR3, N4BP2L2, ARID4A, ZBTB40, RUNDC1, PTGFRN, KIF20B, G0S2, SOCS4, LGALSL, ZBED5, COX11, RPL34, ANKRD13B, PRKAB2, NME1, SLC15A2, PNISR, RPS19, RNPS1, PDCD2, ZNF432, ZNF319, ZNF398, LRP12, OPA3, ARTN, APOC1, AFAP1L1, CARHSP1, PDAP1, LTB, PAK1, WASF3, RSPRY1, ADCK2, PLCG2, SNRNP70, ZCCHC17, MYB, OSER1, RPS20, HNRNPA0, CHCHD2, BIN3, ZCCHC7, DENND3, GYG1, RSF1, HDGF, DOCK3, TRAP1, BHLHE40, RPS18, MTUS1, CRISPLD2, ACKR1, RHNO1, IL13RA1, MCF2L2, PCYT2, NPC2, POLK, NUDT18, BCL2L2, ZNF407, RSBN1, RPS15A, DAP3, OTUD1, ACTR1A, ZDHHC9, HEXB, TFEC, RPL7, CRYL1, DECR1, MRPS23, SEC13, DCTN2, AKR1C3, PARVB, CD63, SH3BGRL, PQBP1, PSMG2, POP7, EHD1, SHISA5, SERBP1, ZBTB12, MRPL9, CFL1, ATG16L2, VSIG4, CNPY3, TLR4, ADAM8, RPS7, MAST2, NRBF2, RPS21, MYO18B, ACCSL, DHRS7, TBL1X, SURF2, EIF3K, MRPL11, MFAP1, HMGA1, MGST1, DDX54, ZNF302, ITPRIP, BID, CLEC2D, GPI, RNH1, RPL13, MEPCE, ORC1, PPIH, CETN3, POC1A, PTGES3, UNK, PPP1R26, KCNK6, PSMA3, POLI, KCNJ12, UBE2T, ZNF528, TOPORS, PFDN5, PSMB7, ZNF10, IL6ST, DUT, ALB, SUV39H2, TRMT61A, ZNF862, CYB5B, PGAM5, PRDX1, SSRP1, PJA2, SGK1, FAH, MAML2, ABCA4, EXOSC7, EVA1B, RBM48, PHF5A, NDUFV1, COX7B, TMEM11, CD22, RBBP7, GRPEL1, COX8A, TTYH3, URM1, PPP4R1, C8orf33, POLE, APOL2, SLC25A37, TUBA1C, STIL, IKZF4, SNRPE, CELA2B, FAM111B, KLHDC2, PRKAB1, TMEM97, TPI1, BNIP3, ESD, MED21, CREB3L2, CNBP, NFU1, ATP6V0D1, GLI4, ATXN10, IFITM10, CCT7, ERP29, PPM1G, MED9, TUBGCP2, ZBTB33, MZT2B, A2M, SPINT2, RALY, QRICH2, STK24, TPBG, TRMT1, LPIN1, SNRPB, NDUFA1, MRPS34, PDIA6, AATF, UBAP1L, GTPBP8, HSPE1, GMPS, GBA1, CREG1, ING4, SEC14L4, PTDSS1, DDX60, CLC, NDUFA12, NPR3, MT-CO3, LRRC58, FKBPL, POLR1E, PSMD4, RNF144B, NMI, TYW1B, UBALD1, SURF4, GAPDH, SSPN, TPRKB, HM13, PRPF6, RPL27, FXN, MIIP, DYNLRB1, TTC1, LENG8, RALA, CRISP3, ZNF841, ATP6V1H, EMB, BFAR, TSR3, ADAMTS7, RPL18, MAL, PRR13, CCNB1, RPL36, SPCS1, TATDN1, LY75, DAZAP2, BAD, VDAC2, MPV17, SIRT3, ARL1, KLHL6, TAF1C, OSTC, NUTF2, THOC6, XXYLT1, TXLNA, ZNF462, FECH, UQCRHL, PYGO2, TMEM60, SNF8, METTL3, TSPAN32, ZNF90, NSMCE2, HNRNPA2B1, GDF10, CYB561D2, ZNF555, CHST14, TCIRG1, HSPA13, SLC44A1, GMFG, ATP8B4, GYPC, FZD2, KDELR1, LBH, UBE2V2, AHSA1, OLA1, CTNNAL1, POLR2H, BRAT1, UBR1, COMMD7, LYN, ARPP19, YWHAQ, RPL26L1, ETFA, ADISSP, SUPT5H, PWP1, FBXO22, TSC2, MRPS18C, TMEM187, CERS6, YIPF2, ZNF451, CRK, TMEM175, SERPINH1, C8orf82, YWHAE, SLC25A3, MSRB2, ARPC2, AIFM1, COX10, P4HB, DPH5, GLRX5, DDX39B, IMPACT, C2CD4B, RCL1, RPL35A, ZNF776, MGST2, EIF4E, POLR2C, CDIP1, PTGES, ZC3H6, STAG1, EIF3E, CAPZB, PRDX6, ZNF483, HBA1, PLP2, EIF2D, UQCC2, COXFA4, CERS2, RPS4X, PTMS, MPP1, EIF4EBP2, HNRNPA3, RTN4, HDC, SUN1, RPS26, SEPHS2, ZNF200, CDKN2B, TAF11, ZSCAN9, PARD3, SLC3A2, SF3A2, UBE2D3, TCP1, CSNK2B, ALDH3A2, TRIM35, QDPR, XK, NOC4L, DBI, ATMIN, PIAS1, SLC25A11, GCSH, DPM3, KDM5B, PYURF, CCR3, P2RY6, HADHA, NUBP1, TLCD1, KEAP1, GNA14, FNBP1, HEBP1, HTATSF1, EIF5A, HAAO, ARF4, MRPL51, RANBP1, ANP32A, NPM3, ASPNAT, CCL3L3, HMGB2, CACYBP, PTTG1, NUDT14, RPS27, DPY30, PTGDR2, RNF113A, TNXB, COX6C, CREBRF, ILKAP, TXN, ERRFI1, SRP14, SCARF1, ADH5, INSIG1, MRPL3, GJA1, ALDH1B1, SRPRB, MPC1, TPSD1, MRPL19, SPSB3, MON1A, APEX1, STAT2, COX4I1, CD226, NR2C1, DERL3, UQCRC2, RAD23B, RPL8, PCSK6, PLAGL2, OGFRL1, AKR1C1, NARF, ATP13A3, PGAM4, KIAA1191, TIMM13, SEPSECS, PNRC2, CARF, LSM11, PPP1R7, SYNGR2, ORAI1, SMDT1, CD2BP2, ACRBP, NDUFA2, AACS, IKZF1, SNRPA1, TSTD1, NDUFC2, C16orf86, NOB1, ZMYND11, RPL15, TAGLN2, EPHB4, TIMM9, GRPEL2, ZNF789, CEBPA, IMP3, C1QC, SEC61G, FBL, SERTAD2, OSTF1, PSME3, PKMYT1, NIPSNAP1, S100A12, DNAJC9, PTPRJ, IFI6, YME1L1, DUOXA2, PDLIM5, HMGN2, EIF3M, GPHN, CHP1, HSH2D, SHMT2, DHX32, ARPC4, TCEAL8, PTPN12, BATF2, RAVER1, PA2G4, NENF, CDT1, PLAUR, JAG1, REN, RHOG, SERPINA1, SOD1, GABRE, WDR90, PPM1J, TMOD1, C1S, PGAM1, ZNF184, WDR83OS, RAB8B, UBE2A, TOB2, NDUFAF3, MFSD1, LDHA, C1orf56, EPGN, SDR39U1, ADA, CFAP36, RNF181, SNX5, RHOV, ZNF566, VDAC3, TTLL1, CINP, APEH, RIN3, TIMM10, PPME1, KLF16, SNCA, TTLL12, BIRC5, HSPBAP1, ISY1, ELK4, EIF3D, SP1, TSHZ1, CCDC6, RDH16, CDV3, EIF1, NFKBIL1, GPX4, METTL24, TBCB, ITPA, EBNA1BP2, TTLL3, CCDC69, EIF3H, SET, ACTG1, MYO18A, FBXL8, NAA25, SUSD1, MMAB, MSRB1, NSDHL, ATG3, HTR3C, CAPNS1, MRPS33, CCR2, DBNL, FLYWCH2, BAZ2B, LSM4, RHD, RPS25, CA5B, MAP4, PPA1, PROM1, AURKAIP1, HSPA8, ENG, TTC14, PSMB3, TRIM38, CADM2, MYL12A, ADAM28, INTS5, DNAJA1, HSP90AB1, TSPAN13, SMIM10, MDH2, COMMD9, RGS10, SORL1, HINT1, POLR2L, WDR41, FOXN2, RRS1, MMADHC, LAMB3, CCDC124, CD8B, DNAJC15, PLEKHO2, KYNU, RPS12, DNPH1, CASK, GSTM1, OSM, ZNF25, SPATA24, PFDN6, NDUFB10, SLC38A5, SUCLG2, UQCR10, LRRC20, MARCKS, MYL4, PPP2R1A, S1PR4, UBE2O, FKBP4, CREB3, APOO, DHDDS, HIGD2A, MT-CO2, RPL26, HRH2, SSR4, EXOSC5, AHCY, PDE5A, TAF12, TOP2A, ZC3H8, GSS, LTB4R, TRMT112, CFDP1, OCIAD2, FRAT1, EEF1B2, GPKOW, CXCL8, RPA3, ANKRD24, SLC12A2, KLHDC3, TOR3A, PUS3, LGALS9, EGLN3, CASP6, NPW, ZNF91, CA5A, MAT2A, CREBZF, RMND1, MORF4L1, MRPS35, FEM1C, EIF5AL1, TSR2, USE1, DNTTIP1, PRTN3, MRPL57, SIRAL2, FKBP3, TMEM98, TUBB6, HEPH, U2AF2, BAG5, LSM7, MT-ATP8, CCNT2, GEMIN6, TMED2, COX7C, HID1, SNRPC, SGTA, RPA4, PSMA7, MT-ND1, SNRPG, STX5, EBI3, DIO2, PFDN1, ATP6V0A1, SART1, CYP1A1, PES1, DUSP2, AZIN2, DDRGK1, MYOC, SLC25A28, COA6, PCGF6, IFITM3, EIF2S2, SPPL2B, PRKCSH, IMPDH2, TRIM13, E2F3, ALYREF, LAMTOR2, C17orf107, ZZZ3, USPL1, CLP1, EFHC1, TMCO1, MRPL14, GNPDA1, RPS15, SLC23A2, CASS4, ZNF26, MGMT, ZNF581, TMEM186, MT-ND4L, TMEM126A, DYNLL2, MT-ND6, ISOC2, SLC25A6, PCMT1, ANKRD49, MGST3, REXO2, RNF5, HSDL2, PKP2, TRIM28, MCM7, LRCH3, CCT2, FUT8, ACTA2, PMVK, SND1, DRG1, PRIM1, B4GALT6, PPP1CC, ATP2A3, C10orf88, ADORA2B, ADARB1, TBC1D9B, ANKZF1, SH3YL1, CD59, NSA2, ELMOD2, CSTB, SLCO5A1, CHTF18, SCAND1, FH, MS4A7, RPL14, ARMCX1, MT-ATP6, FKBP1A, ALDH8A1, CCNE2, ELAVL1, IL16, MTX2, ERI2, HMGN1, PABPC1, ASNSD1, FDFT1, GABPB1, NELFB, ADI1, RPL37A, GNAI3, PTP4A1, DDX50, ZFAND3, ZG16B, RNF144A, FGB, DCLRE1B, MCL1, MRPS6, NUCLEOLIN, C1orf52, TAF9, CCDC85B, EIF3G, XIAP, NAGLU, CENPE, REXO4, TOMM22, ARPC5, TAB3, RPL10, ESRRA, CFD, IARS2, PTPN18, STK4, LY6E, NDUFA10, GFER, COPS2, MRPS18A, FKBP2, CNOT12, EMP3, CDK5RAP3, INPP1, SS18L2, TIMM22, PPP1R14A, RNASE2, MRPS16, GMDS, MRPS27, ZSCAN22, TBCA, XTBD1, HDHD3, ZRANB2, CCT6A, RPS16, POLDIP2, YIPF3, COA3, MTIF2, GLIPR2, TLR10, APPL1, UBC, TXN2, PCTP, FOS, PLXNB3, RP2, NUDT5, RSL24D1, DCPS, RPL37, GNAQ, GMPR, CCDC137, MIS18BP1, DDOST, SLC25A5, IGSF9, NAA10, SAP18, SMIM19, C3AR1, METTL9, ECHS1, RPL6, PDCD10, TRIM52, KIAA1549, YIF1B, VOPP1, MCTP2, CKS2, KNTC1, GTPBP6, ATF7IP2, STOML2, TYMS, RPL27A, SACK1D, KRCC1, POLR3K, PHYH, HERC5, B3GALT4, CCNL1, MRPS2, SP110, FAM89A, ZNF397, HEATR6, RING1, CACNA1F, C6orf89, TOR1B, BNIP1, CHCHD4, LRRC8D, WDR46, ARL2, GGCT, DHRS4, SDHAF1, SEL1L3, COMT, RNASE3, HCCS, TIPARP, ARHGAP9, EMC10, ZNF800, TUBB, ATP1B2, POLD3, UBA52, REPS2, ULBP1, MRPL10, ACP1, MAPK1IP1L, JUND, TIGD5, RNF38, TOMM40, CCNB2, BDH1, ZNF549, MAPRE3, LRRC32, TPRG1L, AAMDC, RNASEH2B, MGAT3, R3HCC1, MRPL13, HMGB3, CNPY4, CLK2, ESF1, AP1S1, ZNF367, RBM10, NDUFS7, TPM3, MYH7B, RBM5, ATP6V0E1, DENND2D, RBM43, PTPN13, MAN2A2, VBP1, KIF18B, TOP1MT, HNRNPD, EREG, ARFGAP3, TMEM18, ZMYND8, SNRNP40, TRAPPC1, RPS6KC1, SPA17, APRT, AKAP9, RPS6KA1, PSMD11, MRPS9, ANXA7, GNA13, PSMB4, CARD16, LCLAT1, C4orf46, NDUFB1, NSMCE1, TFPT, LAMC3, BTF3, RBM15, MSC, SKIC8, SUCLG1, ARMC1, AMOTL1, ACOT13, NDUFA5, MEA1, HEMGN, GOLPH3, MRPL48, OGFOD3, MYO5A, EMID1, COMMD8, PSMB1, CDC20, LRRC71, UBXN1, ARHGEF40, RNF8, ZNF135, NDUFA8, MRTO4, CXCL2, VPS25, MRPS22, RPP40, CCDC57, GYPE, SSBP1, DDTL, COMMD1, SLC25A1, ATF7, MRPS10, NPIPB11, PSMD3, MORF4L2, CD151, MRPL12, SCAMP2, CCDC71L, ATP6V0D2, RPL7A, ARPC3, RP1L1, HIGD1A, LIF, POLH, ZNF436, EOGT, TGOLN2, COX7A2, UQCRC1, CENPB, CA2, HPRT1, PPIA, EMC4, TNFRSF11A, SEC61B, SLC22A15, FAU, RRM1, STK32C, RPS6KA2, GTF2F2, SUMO1, ELOF1, DNAJB6, GNB2, MRPS11, PDK1, ENTPD5, HS1BP3, RPL11, MT-CYB, ATP6V1D, FAM110B, PRMT2IP, FRA10AC1, DOK3, ARPIN, OARD1, RILP, SF3B5, MRPL22, HAUS1, STX4, SQLE, DKK1, RAP1A, NDUFS6, METTL14, CALM2, HSF1, FAM32A, RYBP, ANKH, TRIP13, PRDX4, PRAM1, GADD45GIP1, DUSP23, COXFA4L3, PPP1CA, ZNF84, ZNF408, PAICS, CPTP, FHL2, MLF2, SLC30A3, ACAD8, UQCRFS1, RBMXL1, PTCH2, RHOC, KCTD12, RNASET2, MID1IP1, LRIG2, COL16A1, GLRX3, DIS3, CMC1, ZFP36, ZNF622, HSBP1, UBE2R2, TRIM22, SLC29A1, PSMB8, NSRP1, GALK1, ATG5, PFDN2, DCXR, BOLA3, CCNL2, DYM, PDRG1, RSL1D1, UNC93B1, MRFAP1, NDUFS5, PPM1K, UNG, UBXN6, QSOX2, PXDN, COPE, VAT1, NLRP2, STAU1, ARF5, DUSP10, FRG1, SSB, PNN, RAB1A, NDFIP1, SMPD2, RCC1, ZNF721, CISD2, SNAP47, TONSL, ABCC4, LDHB, DARS2, HNRNPA1, TNPO1, PTPRC, PLCXD1, ZNF500, THYN1, FUNDC2, CAST, SLAMF1, CDC6, AOC1, ANXA11, STX8, POMP, NDUFB11, POLR2E, OAZ1, DEK, TSEN15, RBM3, ATP6V1F, PHB1, ZNF845, ZFYVE27, MT-ND3, ESYT2, NHLRC3, SMS, RPSA, CLNS1A, COPS6, WASF2, UBAP2, CXorf38, HCLS1, ACAT1, GPM6B, CHRDL1, PRKAR1B, CLSTN3, KLHL42, MRPL54, RPL35, RIF1, RTCB, ACSS1, CLTA, ASRGL1, COL23A1, SUSD6, HAUS3, ZC3H3, MYO7A, AURKA, ZRANB3, PABPC1L, PLXND1, CCT4, MT-ND2, ACOT7, CYB5R3, SLC19A1, MAP2K5, KCTD11, RPL19, PTRH1, EARS2, STXBP2, HNRNPF, NDUFAB1, PRRG1, FRAT2, CS, ISOC1, MRPL24, MIS18A, TBC1D7, DIMT1, PSMG1, STX18, CNRIP1, PRDX2, HP, HMGN4, ZNF281, SDHC, APOOL, OBSL1, MRPL52, C1orf21, SPON2, KRT79, SSNA1, WDTC1, NUBP2, PDE1B, MBLAC2, GAR1, EIF4E2, SLC39A4, C1orf216, AFMID, HOXC4, ZDHHC15, COIL, CRIPT, RPS2, TTF2, ITGA1, UBAC2, BDNF, TKT, CYC1, ENGASE, ACTR3, UHRF2, ARL9, PPIL1, EPCAM, ETV6, DSTN, PCED1A, ACAP2, MRPS18B, BLVRB, PCBD1, CKAP4, S100A4, TIPE3, DTYMK, SKP1, ARL6IP5, KDELR2, STRAP, NDUFB7, TXNDC17, APOL6, FAF1, HNRNPAB, VANGL2, RALBP1, AGO4, PWWP2A, EIF3CL, NACA, MKKS, NOL7
